Source: Rummagene, which extracts columns of genes from supplementary tables. Genes are given as human symbols even where the study used another organism, and not in the table's order.

Genes (6): ALK BLM MSH2 PTCH1 RAD51C RB1
Column: 12891_2022_Article_5020.nxml--Gene
Caption: from the gluteal metastasis revealed a microsatellite-stable tumor with a low tumor mutational burden (**1**)  Genes with alteration in the sample from the skeletal muscle metastasis of the patientSomatic mutationsRB1COSM7154356Germline mutationALKBLMPTCH1MSH2RAD51C

Paper: PMC8780329
